Paper: PMC7731007
Gene lists read by software from the paper's tables and supplementary files (Rummagene). Names were converted to human gene symbols, whatever the organism studied; row order is not kept.

Column: molecules-25-05668.nxml--Formula
Caption: vitro release profile of both Curcumin-loaded proniosomes and Curcumin dispersion followed the Higuchi model (**Table 5**)  The calculated correlation coefficients for the in vitro release of Curcumin and Curcumin-loaded proniosomes employing different kinetic ordersF1F2F3F4F5F6F7F8F9Curcumin
Genes (7): ATP5PF, F2, F3, F5, F7, F8, F9
